Paper: PMC12235913
Gene lists read by software from the paper's tables and supplementary files (Rummagene). Names were converted to human gene symbols, whatever the organism studied; row order is not kept.

Column: fvets-12-1540523.nxml-Table_2-Gene_name
Genes (19): BTC, BTN2A2, CNTN5, DRC1, GABBR1, H2AC8, H2BC6, H4C8, LRPPRC, MOG, OTOF, OTX2, PMAIP1, POLR1H, PPP1R11, RNF39, SELENOI, TMC3, TRIM40
